Paper: PMC4695158
Source: Rummagene, which extracts columns of genes from supplementary tables. Genes are given as human symbols even where the study used another organism, and not in the table's order.

Column: oncotarget-06-23874.nxml--Gene_name
Caption: PKA enzyme by miR-200c, we searched the microRNA.org database for all PKA subunits (Table **3**)  Bioinformatic analysis of all PKA subunits, as well as CFL1/2PRKAR1APRKAR1BPRKAR2APRKAR2BPRKACAPRKACBPRKACGCFL1CFL2
Genes (9): CFL1, CFL2, PRKACA, PRKACB, PRKACG, PRKAR1A, PRKAR1B, PRKAR2A, PRKAR2B

Column: oncotarget-06-23874.nxml--Target_candidate_gene_name
Genes (8): CFL2, FSCN1, GPX4, LIMK1, MARCKS, PRKAR1A, SEC23A, TBCE
